Paper: PMC2707631 (part 2 of 2)
Source: Rummagene, which extracts columns of genes from supplementary tables. Genes are given as human symbols even where the study used another organism, and not in the table's order.

Column: pone.0006274.s008.xls-Sheet1-Unnamed_4
Genes (495): FSCN1, CAPN2, ALOX12, BAD, MCM3, HIC1, GNA14, MYF5, UBE2N, PLA2G4A, AKT3, DUSP4, CCNA1, CYCS, NFKBIA, MAPK8IP1, GNGT1, ARNT, PRKACG, POLR2J, CHRM5, ATP6V0E1, ARHGAP9, UBE2B, TUBG2, ENO1, SLC8A1, AXL, CAV1, CFL1, MYBL1, CPNE6, AGPAT1, MSR1, GNAQ, POLR2C, CDC14A, CHUK, CAMK2D, UQCRC2, STEAP2, UBQLN1, APC, MCM7, CCNG2, KRAS, CASP4, CAPZA1, GPRC5B, FXYD2, MUSK, MAPK9, STAT1, GJB3, GLA, GNB1, ATP2A2, JAK3, DFFA, CCNH, BUB3, ATP6V0B, DNAH9, SCLY, ESPL1, PDE7B, B4GALT2, ELAVL1, PRKAR1B, SOD1, TIMP3, CXCR4, MMP2, ARHGEF11, VIP, BRCA2, DNM1, SRC, NFAT5, GADD45A, KRT8, CASP8, DPEP1, PRSS50, CDKN2D, BHMT, PRKAR2A, BARD1, ATP6V1D, SERPINA4, CYC1, EGR1, CTNNB1, SQSTM1, GRIN1, HDAC1, UNC79, THRB, CAMK4, CASP3, TBC1D8, DPYS, PAK5, PRKCB, MAP2K1, PTEN, PLP1, LATS1, GNB2, CDH1, PLK1, PIK3CG, F2R, PRKDC, UBE2I, CAPN11, POLR2F, MPL, MYC, MAP2K4, CASP7, ADAMTS15, PTK2B, SULT2A1, NME2, ALPI, POLR2G, SHC1, TRAF2, KRT14, PRKG1, AMFR, IGF1R, PEPD, CEL, CASP5, BCAR1, ATF6B, KPNA2, HDAC5, SPHK1, SAR1A, PPP3CB, RELA, RXRA, MYCBP, ADCY5, STAT3, HK3, ADH1A, NR2F1, KLK2, CDK2, PSEN2, TUBA1A, NFATC1, BCL10, GLI2, PRKCE, TIMP1, CTSB, BAX, TFDP1, GTF2A1, PDE6G, GLB1, ADCY3, TOP2A, CASP10, EPN1, PAX2, CKS1B, GLI1, ELK4, GNAS, ADCY2, GSK3B, ETF1, RPP30, CMPK1, BIRC2, FOSB, ID3, RAB3D, INPP5D, PECAM1, AVP, MAPK8IP2, ETS2, PAK1, TP63, CDKN2B, SYT1, WEE1, AGPAT4, CTSF, RAG1, APAF1, CAMK2A, E2F5, NUDT3, MAPK14, PTK2, ROCK2, PNLIPRP2, ERCC3, PRTN3, RPS6KA3, CCNK, CHRM3, PRKACB, NT5M, TMSB10, PIK3CA, TGFB1, CDK5R1, MMUT, MMP23B, TNFSF14, CLDN11, TNFAIP2, PTGES, CRKL, CHIC2, CUL4A, MDM2, FOS, ALDH1A1, LPL, RGS2, RPA3, POLD2, ITSN2, ATP6V1C1, PPP1R13B, EDN1, KLK3, PEA15, MEF2C, MAD1L1, MCL1, CTH, ELK1, PRIM2, ARF3, VHL, MT3, CAD, TRIM26, TRB, GNA11, CDK6, TTK, RAB9A, POLB, HRAS, PDK1, FASLG, POLA2, SYNJ1, RARA, MAT1A, IL11, PMS1, GNB5, BCR, EPO, PAPSS2, MAPK1, AGTR2, MAK, ASAH1, ATP6V0A4, CRK, MYT1, RPS6KA4, ADCY8, JUN, ALOX15, GCG, ARRB2, PPP3CA, PAK2, GNAI3, TESK2, CACNA1C, PDE7A, AP2M1, SPTAN1, LDHA, NR0B2, PLAT, PPP2R1B, PPP1CC, NCF2, PPARGC1A, SIAH1, TNFRSF10A, ITGB1, CFB, ELK3, CSK, TONSL, PHKG1, CAMK2B, ATP6V0C, ITPR1, ADRB2, TNFRSF10B, ATP6AP1, CYP1A1, FADD, TPSB2, ATP6V1C2, CD81, CDC37, PDE6D, RUVBL1, GRIN2D, HIF1A, PLCB1, CCND1, PRKCG, NQO1, ATP6V1G3, DGKZ, HK2, NF1, HDAC2, CDC25B, CTSL, CCNF, CXCL2, DFFB, PIK3R5, GRB2, USP5, SOS1, INPPL1, POLR2H, MMP9, NFATC2, CPA2, AK1, CSNK2A1, GNG2, ITPKB, DBN1, PARP1, AK3, GDI2, CALM3, GABARAP, RGS1, PKM, LTC4S, XIAP, BCL2, ARRB1, GNG5, GNAO1, MAPK3, CRY1, DGAT1, ADH6, MAT2B, ADRA1B, PDGFRA, CDH18, MAP3K20, PSMD9, ITPKA, CDC45, PPP3CC, PRKCA, MAP3K14, CCNB1, VAV1, ATP1A4, GNAI1, ARHGDIB, PAK3, ATF1, MAP2K6, CD247, BID, PLCG1, SYNE1, SERPINB1, MAP4K1, HPR, CREB1, RB1, CD3D, UCK2, GZMB, CHEK1, CCR3, CDC25C, CASQ2, PRKAR1A, SRF, MAP3K1, PRKCD, ATP6V1G2, ADH1C, GNA13, CXCL8, RHOA, GRK4, PLPP3, CHGB, ATP6V1E1, STX1A, DAG1, CASP2, MCM5, SST, IL18BP, COX6A2, CDC20, TRADD, ARHGEF1, AK4, RAF1, CHMP1B, AGPAT3, KLK7, RAD17, TOB2, MAP2K7, PI3, DCTD, ANAPC2, E2F1, DHFR, PTTG2, F2, PRKN, PCNA, EIF3H, FGF7, EGF, PFDN4, DTX4, ALDH1A2, CDK9, NFATC3, GPRC5D, CCND3, NACA, MAPK8, PSMB8, EEF1A2, CAPNS2, EP300, PDE1A, BCKDHB, E2F3, PHKG2, KLK6, CACNB3, G6PD, RBL2, MAOA, PRKCH, AHCY, CDK7, GNAZ, CCNI, GLI3, CALM1, MGAM, CFLAR, MLH1, PDGFB, PSMB9, GPRC5C, CALM2, ATP6V1A, STX7, MAPKAPK5, SKP2, BCL2L2, CDKN1A, CCNE1, CASP6, PIK3R1, SYK, KLK10, GABRA4, ADCY4, ERN1, GZMK, ADCY1

Column: pone.0006274.s009.xls-Sheet1-Unnamed_1
Caption: between the two survival groups for UCSF-1, MDA, and UCLA, respectively (Tables S1, S2, **S3**)  78 significantly enriched gene sets identified from primary GBM cohorts of UCLA(0.07 MB XLS)  Click here for additional data file
Genes (371): S100A1, SYK, RAN, JAK2, NUP214, MAP2K1, NUMB, CAMK2A, TP73, NFKBIB, WNT7B, PTPN11, RAB35, CDC42BPB, TNK2, RPS6KA1, XPO1, NDP, SHOC2, SMAD4, LDLR, RAC2, STAT5A, FPGS, IGF2, MAP2K4, PEA15, SNW1, RAB3D, CLNS1A, CRHR1, ECT2, ABL1, RAF1, GDI2, PTK2, ASAP1, DAG1, CIT, CHN1, CTNNB1, DES, IL2RA, FER, TUFM, CXCL1, APC, MAP3K20, EIF4A2, MAP3K3, CRKL, LYN, TUBA1C, BCL2, IRS1, EGF, CALCRL, PLCG1, NEFL, AMH, STAT5B, AR, AXIN1, RPS17, CCND3, DLG5, ARAF, XIAP, PRKCG, BRCA1, MAPK14, IL1A, FBL, MAP3K11, MAPK1, IL3, MAP2K5, TGFB2, ATF2, VAV3, ERBIN, RAB9A, MT2A, ARHGAP6, INPPL1, DAB2, PTPN5, ITGA1, KEAP1, TESK2, BRAF, FZD5, RAB11A, NFATC2, ACVRL1, ARF6, TUBG1, TGFBR2, FGR, WNT1, BCR, SOS2, SKI, PLAU, FZR1, MAX, NMI, CRK, MAP3K12, GUCY1A2, ZEB1, FAF1, IL13, NCF4, ADAM12, NCOR1, CXCL8, NUDT3, NFYA, TUBA4A, PLA2G4A, NOG, UBE2D3, FKBP1A, LIMK1, FURIN, MYC, MAPK3, RAP1A, ARHGEF11, PI3, STAT4, FNTA, CBLC, JAK3, MEST, SOS1, MEF2A, NFKBIA, AKT2, INS, MAP4K4, RHOA, NFKB1, SRF, PIK3CD, CD22, GCGR, ZNF318, MAP4K1, DOCK1, STAT2, RERG, ELP2, FZD1, FOSL1, ESPL1, PTK2B, MAFG, RPS6KA4, AKT1, MAP3K7, PRKCA, EID2, ARF3, FOXO1, PRKCQ, CDKN1A, RING1, WNT10A, EIF4G2, TTK, HDAC1, CEACAM1, EIF4B, TNFRSF10A, SMAD7, RBBP7, IKBKB, PEBP1, CNTN1, RGS16, CDC42, ETS1, TGFB3, WNK1, CHUK, PPP3CB, AHCY, MAPK6, PRKAR2A, MAP4K5, STAT1, CBL, BAX, PTPRC, GJA1, CBS, ADGRE1, ITCH, GADD45G, HNF1A, ELK4, NFE2L2, NOTCH2, PRKCE, THBS1, NFKB2, RALB, MAPK12, DTX1, CASP6, IFNGR1, ALS2, EP300, ATOX1, DVL1, CDC42BPA, GAB1, SAG, STXBP1, MAGEA1, PSEN2, SOCS1, RPS6KA3, NFKBIL1, STK11, TONSL, DAXX, E2F4, DDX10, PRKCD, TGFB1, LDHA, ARF1, GNA12, SMAD3, ADGRL4, STX7, RPL28, BID, RALBP1, S100B, PLCB1, CD19, FOS, ALB, BLNK, BMP5, ITPR2, SULF2, MT1X, PLCG2, PTPN6, CD2, TRIM31, SKP2, ADA, LCK, ELK1, IL10, ADAM10, MAPK8, APCS, MRAS, SH3GL2, PPP1R12B, BDH1, GSN, PPP3CA, YWHAE, MBL2, MAP3K14, PRKCB, DNAH9, PARK7, PIK3R1, JUND, MAPK13, SRC, GRB7, BTK, HERC1, GIPC1, MAP3K6, TAB1, CDC16, PLCE1, GNAQ, SPR, IKZF3, CCNB2, PAFAH1B1, SP1, CDKN2A, TLE1, PIK3CA, MAP3K4, RPS6KB1, HCK, EPS15L1, EIF2S1, IL7, IRAK1, ROCK1, PPP2CA, VAV1, MAPKAPK2, FOXH1, AKT3, WNT2B, IFNB1, SKIL, GSK3B, MT1H, SNX6, OXCT1, GP9, ARHGEF1, MYLK, JUN, KRT18, TYK2, KRT6A, CALM2, TP53, MAP3K2, PLSCR1, HRAS, GNAS, RAC1, GNAI1, RB1, FLNB, PSAP, MAP3K5, PIK3R3, ARHGAP11A, PTGS1, STMN1, FSCN1, CDC27, ANAPC4, EIF4E, CAMK2B, HES6, KRT19, MAPK8IP3, GMPS, TGFBR3, JAK1, MAP2, EGFR, GRB2, MCL1, WTAP, HOXA9, CYTH3, BCAR3, FASLG, PFN1, SLC9A2, PPP2R1B, GCH1, DAPK3, ZDHHC16, WNT2, TRAF2, NCK1, RAB31, CISH

Column: pone.0006274.s009.xls-Sheet1-Unnamed_2
Genes (372): TCF7, NMI, CD72, TUBA4A, NUMBL, F2RL3, RPS6KA5, SOCS3, RFC1, PIK3C2G, WASL, EIF4EBP1, SAP30, HDAC1, ESR1, S100B, HIP1, FLOT2, RAC3, EPHB2, PPP2R5E, JUND, CASP10, HRAS, NFKB2, PLCG2, SLC9A2, CDK2, FZD6, HSPA8, CR2, PRKCB, GAB1, KPNB1, RAPGEF2, BCL2, GDI2, NFAT5, PPP3CA, NFKBIB, PIK3R1, PAK1, RAB26, SSTR1, MAPKAPK2, SCTR, MAP3K9, CRHR2, KISS1, PLA2G2A, ITPR2, FSCN1, CBL, ARRB2, BAX, PTEN, BTK, SPEN, MAPK3, DEDD2, MAPK1, GNA12, XIAP, NCOA6, LYN, SNX1, WNT6, SH2D2A, CKM, PRKCD, SFRP4, MT1X, MPL, RAN, CAD, CFL1, TP53, ABL2, FOS, ALPP, PIK3CG, HGF, MAP3K10, EIF3I, CSNK1E, TGFBR2, PLCB1, CCND2, MAP3K3, VIPR1, RELA, PREX1, GRB2, RPS5, MAP2K4, HEY1, MEF2B, APAF1, IL4R, ETS2, PIK3C3, NPR1, TRADD, CSF2RB, TNF, MAPK14, CSRP1, IRF9, DES, REG1A, ATRX, PLCG1, GPS2, RALA, CREBBP, ATM, ELK1, MAP2K3, PDK2, MT1G, CRK, MAPK8, VAV2, SPRY2, TSC1, EGF, ADAM17, TNFSF14, REPS1, RPS6KA1, AKT1, TGFBRAP1, FADD, CDC42BPB, UBE2E1, BMP4, ESPL1, PIK3CA, GRB10, ITGB1, CXCR4, USP6NL, JAK2, CASP9, RPS6KA2, MAP2K7, ADK, FPR1, RAB34, HDAC2, CTH, MAP2K1, SOCS1, IL20, BMPR1A, RALBP1, MYC, AXIN1, KRT6A, ARF4, CASP3, PTPN6, MYL2, TRAF2, MAP2, CDC34, ATF2, SYK, KRT7, STAT3, RASGRF2, RAB3A, RBL1, RAP2B, PRKCG, RAB5A, EIF4A1, MATK, AXIN2, DVL3, GGH, ARHGAP11A, IRAK2, AGFG1, RPS6KC1, TEC, MET, GNB1, NUCLEOLIN, TMSB10, DNM1, SIN3A, GHR, STAT1, STX8, PITPNA, ITPR3, MAP2K2, DAPP1, LEF1, MAP3K7, EDNRA, NUDT4, ADGRE2, MAP3K13, TAB1, TYK2, CSNK2A1, JAK3, PAPPA, GSK3B, MAPK8IP2, STAT5A, NEFL, ALG2, DUSP4, SHC1, MAP3K1, FES, MAPK9, GSK3A, MT2A, AP2A1, RASA1, RIPK1, YAP1, IFNG, SRF, FOXO1, SMAD1, NDUFA13, MUSK, JUN, PTH1R, PPP2CA, MAP3K2, MRAS, TNFRSF10B, SOS1, WNT3, ARHGDIA, DEDD, MEF2C, JAK1, TESK2, TGFB1, RPS6KA3, BCR, ZFYVE9, PRKCI, GNAI1, SP1, NOTCH3, JAG1, NCK2, PARP1, RBPJ, CUL1, TUBG1, ROCK1, CBLB, SMAD3, IL13RA2, DAXX, IL2, NFKB1, STAT5B, PRKCZ, NR0B2, PRKAR1A, CD36, MAPK10, WNT16, ATOX1, SMAD6, EGFR, TFDP1, CDC42, MAP3K20, CITED1, FCER1G, GNGT1, IMPDH2, CASP8AP2, PXN, NFYB, PDPK1, SH3GL3, CRKL, DBN1, TGFBR3, DLC1, PARD3, TOP3A, PLD1, NFATC2, PIK3C2B, MAP4K1, WDR12, TGFB3, PIK3CD, SKIL, CFLAR, ADGRL1, TGFBR1, ANAPC1, CTCF, MT3, SMURF1, MAPK7, DNAH9, ANAPC5, PPP1R13B, NLK, WNT4, PRKD1, DIABLO, ITCH, MCL1, TNFRSF1A, WIF1, RAF1, RAC1, ARHGAP6, GPT, GATA1, APP, MAP4K3, GSN, CSK, GUCY2C, BIN1, BRCA1, EPS8, VAV3, NFATC1, NFKBIL1, FXYD2, PTPRU, EZR, CAMK2D, CREB1, NFKBIA, NFKBIE, TUBG2, TCF21, SMAD4, PIK3R2, ZNF318, FZD1, PRKCA, PTK6, ACAT1, DFFA, PRKCH, PLCE1, APC, RAB5C, ARF3, CCL2, CEBPA, MAML1, CCND1, RAP1A, NF1, ALPG, EVL, PPP2R5C, MAP2K5, IL2RG, TIAM1, RPL7

Column: pone.0006274.s009.xls-Sheet1-Unnamed_3
Genes (364): RALGDS, TUBG1, MUSK, DVL2, AKT3, PTPRR, SH3KBP1, RAB9A, ARHGAP5, ATF2, MKNK2, INSR, RAF1, PIK3CD, CSNK1A1, SMPD1, GNA11, LGALS1, SSTR2, MT2A, NFKBIA, ARF5, MAP2K4, IL2RA, PPIA, MT1H, PXN, MAPK8, RELA, GRB14, DUSP6, IFNG, JUN, RAB11A, YY1, PAK1, RUNX2, PRKCZ, MAP3K7, CDK2AP1, PRKD1, APC, GRB2, MAP2K7, RAC1, GNA13, STAT3, CXCL12, ARHGAP9, ANAPC10, FZD8, ANP32A, ELF3, HGS, WTAP, GSK3B, VAV3, MT3, RASGRF2, CSK, HRAS, MAPK4, UBE2D1, FZD5, RIPK1, BCAR1, HDAC1, CALM1, MAPKAPK3, ACVR1, HOXA7, AMPD1, AGT, MAP2K1, RBX1, SHC1, PRKD2, PTK2, NFYC, EVL, ROCK2, CEBPA, CCL5, HES1, REPS2, FLOT1, HSPB1, TLK1, PTPN11, IFNAR2, PIK3CA, DLL1, MAPK10, ADGRL2, TNFRSF1B, CTBP1, JAK1, MYL2, STAT5A, CCR1, LCK, NRAS, PLCG1, DVL1, CREBBP, CSNK2A1, TBXAS1, FOSB, GJA5, VAV2, BRCA1, RPS6KA2, FOS, WNT10B, FZD3, RPL12, GGT1, DCP1A, SOS1, ITPKB, ABI1, SNCA, ETS1, CRKL, TBK1, MAPK11, TGFB1, TPX2, HEY2, SIN3A, CDK4, GNGT1, NFAT5, FZD10, PKN2, FBXW2, COPS5, TGFBR1, ARHGDIA, BTRC, ESPL1, FOXO3, ACAP1, MTOR, GRB10, BLK, STRAP, PRKCH, ESR1, MAML2, SOCS2, MAFK, AKT2, CASP9, FRAT1, RRAS, MAP3K8, IL7R, IFNA1, TUBA1C, GIPR, LEF1, CXCL8, STK17A, UBE2L3, ALPP, ITPR1, JAK3, SMAD2, BMP2, SKP1, HAT1, NFATC4, GAB1, IGF1, HNF1A, SP1, TGFB3, PFN2, IRS1, RASA1, VAV1, RBL2, THPO, APH1A, FYN, EIF4G1, CCL2, ITGA1, CNTN1, TRIP10, APPL1, PTK2B, JAG2, MKNK1, AKT1, PIK3R1, KRT7, MAP4K3, DES, CDC23, ARHGEF11, RPS6, FBXW7, GATA4, BMX, DAPK1, KRT8, CD7, PDGFA, BAD, PKN1, TMSB10, STAT1, RPS6KB1, PTH2R, ARHGAP6, ANPEP, PPP2R2A, KPNA2, RAP2B, GNB1, MEF2C, CALCR, BCL2, PFDN4, FLNB, TP63, MAP3K3, PRKCD, TNFRSF6B, SLC9A2, RALA, TLN1, PRKCI, ALPG, CTNNB1, RAB31, TGFB2, EMD, MAP2K3, ANAPC7, PDK1, CAPZA1, SMURF2, PRKG1, PDGFRA, MAPK1, MAP3K1, ITK, LYN, CASP3, BAK1, SRC, TUBA4A, RPS6KA1, STAT5B, TFDP2, FRK, SYK, EDNRB, SH2D3C, GH1, MAPK14, CXCL1, MAPK3, ZAP70, STAT2, CAMK2G, MAP2K6, SMAD1, RAB35, ITPR3, ELK1, SMAD4, PRKCA, PPP2CA, KLF11, LDHC, EGFR, H3-4, ITGB1, F2, GAB2, ACAT2, PRPS1, TNFSF14, RAB3D, PLCG2, DLC1, PAK2, RALB, PLD2, BLNK, KISS1, KAT2B, PPP3CC, CAV1, NOTCH4, MTA2, FGFR1, GHRHR, ASCL1, IL2RB, NF1, ATF1, TUBG2, CALM3, CDC42BPB, GUCY2D, MT1G, JAK2, PTPRU, CEBPB, RPL9, PRKCB, CYCS, ALPL, CCNE1, ZEB2, BCL2L1, ADCYAP1R1, PPP1R12B, NPPA, SNX2, ARF4, LFNG, TSC2, NFKB1, RAP1B, POFUT1, FCER1A, WNT11, F2RL3, IL3RA, NPY1R, MAPK13, PITX2, DCLK1, MAP2K2, PTPRC, KRAS, PARP1, TYK2, MEF2D, TLE1, CRK, MAP4K2, CHUK, IL2RG, PDPK1, MAPKAPK5, ENG, RAC2, BRAF, CALM2, MYC, BMP4, DNAH9, ROCK1, MRAS, MAPK8IP1, SYT1, PREX1

Column: pone.0006274.s009.xls-Sheet1-Unnamed_4
Genes (338): AXIN1, VAV2, MAPK8, YES1, CHRD, ARF1, MAP2K1, FHL1, MT1H, MAPK1, JUN, PTPN12, PTK2B, GIT1, ALPI, PAK2, WNT5A, MT3, TCF3, S100B, MKNK2, FOXG1, NCS1, CDK6, NFATC3, FZD9, DHFR, RELA, PPP3CC, CAMK2A, PFDN4, IKBKB, RPS6KB2, SMAD2, F2, LIMK1, PSEN1, FSCN1, PIK3R5, MTOR, APH1B, EIF4E, TYK2, CAV2, JAK2, JAK1, EIF3A, RAB3A, FGFR3, SYNE1, ARHGEF4, RPS6KA2, LGALS4, CSNK2A1, ADGRL3, PTEN, PTPN6, PTPN13, SMAD3, HMGCL, CAV1, MYC, RPS6KA5, MAFF, MAPK11, RASSF1, DNAH9, CAMKK2, RASGRF2, PRLR, FYN, ARF5, MEF2A, MAP2K4, NCOR2, SNRPD2, SPHK1, SH3BGRL, SUMO1, PIK3R1, MAPK8IP3, DVL1, SMAD4, APPL2, ANAPC2, FOXO4, FKBP1A, GNA13, NKX2-5, CSK, SOS2, HNF1A, BAD, CFL1, VDR, TYMS, GLP1R, IFNGR1, SRF, RAF1, IFNAR1, PPARD, GSK3B, SMAD5, EDN1, BMPR2, NRAS, LCK, TGFB1, PIK3R2, PXN, RAB26, CTNND1, F2R, PIK3CB, FZD7, WNT5B, SOCS1, FLOT1, RRAS2, REG1A, FLNB, RPS6KB1, GUCY2F, IL13RA1, PRKCE, PLCG1, MAP4K1, PRKCH, MEF2C, CCL5, BMP7, CD44, CD81, AMPD2, TUBA1C, DVL2, MAPK12, ROCK1, MAP2K6, DLC1, RAC1, CUZD1, MATK, ACTA1, FRAT1, WNT7A, HRAS, TRIP10, MUSK, ATF3, GRB7, TNIP1, TNF, CREBBP, GNAQ, PLA2G4A, PRKG1, MAPK14, RPL13, NDP, LDHB, GNB1, BMP10, ITPKA, HES5, GP9, TGFBR2, WNT1, MFNG, TRIM26, HNF4A, SHC1, TEC, SYK, PSENEN, SKP1, PAK1, RAC3, BMX, HTT, CISH, STAT3, PRKAR1B, PARK7, PSAP, PRKCI, INPPL1, PLCB1, PIAS2, ADGRG2, EIF4G3, CCDC85B, ARHGAP9, MAP4K4, DFFA, KRT17, FAS, CLNS1A, AKT3, RALB, MCF2, MT1X, AKT1, CASP7, PRKCQ, CREB1, TGFBR1, DUSP1, FZD2, CSNK1D, VIPR2, JAK3, CDC25A, SP1, E2F1, PIK3CA, CEBPA, MAML3, CSRP1, STK17B, STX6, BFAR, FASLG, WTAP, PPP3CB, STAMBPL1, MAP3K14, PFN1, ZFYVE9, KRT19, JUNB, RAB5C, PIAS1, HIVEP3, RAN, CTNNB1, PRKCZ, DAG1, IL2RG, BTK, MAPK3, CRK, FOS, PRKCA, MAP3K6, KRT8, TGFB3, CAPZA1, CASP8, MKNK1, NPPB, PHF11, SERPINA4, TP53, PLEK, SDC2, MT1G, ARF6, MAP3K4, EGF, NDST2, SOS1, SOCS3, MAP3K10, ELK1, SNIP1, SNX4, UBE2D2, MRAS, TTK, AGTR2, CUL1, FLOT2, RASA1, MAP3K7, DLL4, STAT2, IFNGR2, MAP3K20, MAPK9, CXCR4, BCL2, PRKCB, ADCY1, BCR, GRB2, EPS15, INPP5D, RPS16, ARAF, RAB34, BCAR1, PDK1, ZPR1, BTRC, MAPK7, SLC2A4, STAT1, BCL2L1, AP2B1, CRKL, NR0B2, MAP3K1, ITPR1, CCND1, NOTCH1, SRC, IL2RB, STAT5B, NFKBIA, MAP2K7, PTK2, FZD1, RHOA, FAIM2, NUP153, CSNK1E, FBL, PRKCG, KPNA2, CDC42, ARHGEF11, NFKB1, TLK2, EGFR, MAP2K3, CDH1, GDI2, EPHB2, DAPK2, RBX1, DBN1, TUBG2, GLP2R, NFKBIE, MET, PLEC

Column: pone.0006274.s029.xls-Sheet1-Unnamed_1
Caption: as cell cycle, regulation of mitosis, regulation of apoptosis, JAK-STAT cascase, MAPKKK cascade, etc (**Table S23**)  Biological functions of the protein interaction sub-network seeded by the 23 prognostic genes(0.03 MB XLS)  Click here for additional data file
Genes (97): RAD52, CDC6, STAT3, UBE2A, PPM1B, MEF2C, FEN1, PKMYT1, CDC37, E2F3, CCNK, POLA1, BAZ1B, BCL2, MCL1, CDK7, MCM3, ARHGDIA, CDK4, RPGR, XPA, E2F1, MYBBP1A, PTTG1, MYOD1, TUBG1, GADD45B, MCM4, ORC3, RBL2, UBTF, APEX1, DNAJA1, MSH6, GADD45A, MNDA, CDK6, RFC5, HDAC2, POLM, MUTYH, RPA3, TGFBR2, CDC45, TP53, WEE1, MARK4, CCNA2, TUBA1B, ACP5, PPP2R3A, HMGB1, PCNT, BRCA1, KAT5, ICMT, POLB, POLD3, JAK2, UNG, RB1, CDK2AP1, RFC1, MCM2, CDX2, CDKN3, POLH, NFYA, CEBPA, TAF1, CASP3, DNTT, CDC25C, CDT1, ORC2, CRK, TP73, BTRC, CBX1, DNMT1, HUS1, XRCC1, PSMA1, RPS10, LIG1, CDC25A, RUNX2, STAT1, DAXX, ARHGDIB, PRKDC, HDAC1, MCM6, SMURF1, RFC4, CCNH, MCM7

Column: pone.0006274.s029.xls-Sheet1-Unnamed_2
Genes (98): RFC5, GADD45B, POLD3, TUBG1, NPDC1, UNG, STAT3, CDC6, POLB, SUV39H1, HDAC2, CDKN1A, BAZ1B, MCM5, ICMT, IFNGR1, H1-5, BRCA1, RPA1, MEF2C, RAC1, PPP2R3A, SOCS1, RBL1, CDK5, CDC25C, TGFBR2, RPS27A, POLL, PIN1, ERCC5, SEC23IP, MSH2, RNF19A, POLD1, CDC42, DNMT1, RFC1, CDK20, NCF2, PRKAR1A, ING1, MAP4, CASP3, TAF1, CDK3, CNOT7, MCM3, HIRA, MEN1, CCNA2, PXN, XPA, GMNN, CCNK, PGR, KAT5, PCNA, TLE1, LYN, MUTYH, GADD45A, CDK7, XRCC1, APEX2, JAK1, PSKH1, WEE1, GADD45G, MCM4, MYOD1, CDK2, MYBBP1A, PRKDC, DAXX, STAT1, CHAF1A, DNMT3A, RRM1, NFYA, ARHGDIB, CDKN1C, UBE2A, XRCC5, E2F3, TP73, POLD4, CSNK2A1, MCM7, COPS6, CDKN2A, CEBPA, ORC5, POLE, EP300, PRC1, PTPN11, MYBL2

Column: pone.0006274.s029.xls-Sheet1-Unnamed_3
Genes (93): POLL, TSG101, CDK6, CNOT7, DEF6, MARK4, IFNGR2, TSC1, CDK2, POLM, PTPN2, RNF19A, STAT1, CDC6, UNG, RB1, RFC2, DNMT1, CCNE2, HDAC1, RPA3, YBX1, FOXM1, BCL2, MCM2, MCM5, UBTF, CDC20, BRCA1, BRD8, CUL1, POLB, HMGB1, PIN1, DNMT3A, POLD3, CDKN3, TGFBR2, DNMT3B, PTPN11, RPA1, TAF1, POLH, CPAP, TCOF1, RBL2, ORC1, TUBA1B, EP300, TP53, CDK4, RRM2, UBE2A, PRKAR1A, MEN1, CDT1, CHAF1A, ING1, ORC6, CHAF1B, RAC2, POLD1, PKMYT1, MCM4, PTTG1, FEN1, MSH2, XRCC5, GADD45G, COIL, MYBL2, NPDC1, RUNX2, H1-5, MLLT3, CSNK2A1, STAT3, MCM10, MCM6, POLE, CRK, PRKCH, CDKN1A, MYC, PGR, SMURF1, XRCC1, HUS1, CDK2AP1, MSH3, CDK7, HIRA, JAK2

Column: pone.0006274.s029.xls-Sheet1-Unnamed_4
Genes (82): PTTG1IP, TP53, H1-5, RAD52, HUS1, MSH6, ORC2, RB1, CDK2, YBX1, PCNA, RPLP1, UBB, LYN, PRKCH, COPS6, E2F1, STAT1, TGFBR2, RFC1, BRD8, DYNLL1, CDT1, POLD2, CDC25A, MYOD1, RPA3, STAT3, CDK7, MCM3, CHAF1B, MNDA, CDK5, PKMYT1, CDC45, CUL1, PSKH1, MYC, PRKAR1A, TSG101, MCM5, MCM7, DNMT3A, MCM6, CDK3, LIG1, CCNH, POLD1, CDX2, RFC3, HMGB1, ERCC5, RPA2, HERPUD1, POLE, TLE1, BRCA1, HDAC1, TP73, KAT5, HDAC2, MSH3, PRKDC, CRK, PPM1B, MLLT3, COIL, PXN, FOXM1, POLL, DNTT, NDE1, RBL1, JAK1, XPA, UNG, MCM2, PTPN2, TAF1, CDK2AP1, XRCC5, EEF1A1

Column: pone.0006274.s026.xls-Sheet1-Unnamed_1
Caption: enriched prognostic gene sets shared in at least two data cohorts with concordant expression (**Table S20**)  Prognostic gene sets(0.04 MB XLS)  Click here for additional data file
Genes (184): PLCG1, PI3, TONSL, MAD1L1, ARF4, BCL2, HDAC8, ITPR2, ENTPD1, PTMA, EP300, SORL1, ESPL1, ITPA, PRKCB, MAPK8, HES1, MAP2K1, VAV1, CCNG1, CALM2, CTPS1, PICALM, CDKN2A, MARS2, MAP2K7, TCF19, ANAPC2, MDM2, E2F2, CHEK2, CAV2, GNAI1, RRM2, FPGS, SRF, TRDMT1, WEE1, PTTG1, TENT4A, CCNB2, MAP2, DUSP6, IFNB1, JAK1, FOS, CDKN2C, LMNB2, ATM, UCK1, PIK3C3, NFATC2, RB1, ADD1, RBL1, TP53, STX8, E2F6, FADD, CCNB3, PTPRC, TXNRD1, SOS2, LCK, SPR, CTPS2, SYNJ2, E2F4, AKT2, LMNA, GAK, GNAQ, PLA2G4A, ORC5, ABL1, TGFB3, AKT3, PTGS1, CYTH3, RAC1, POLR2I, RPS6KB2, CCNK, CDKN1A, ABCA1, CDC34, CALM3, LDLR, CALM1, ITGA1, POLG, TIMP3, MAD2L1, CRK, DDX11, TRAF2, CD19, DNMT3B, BTC, FH, MTOR, BTK, BCR, GGA1, PGF, IFNGR1, MYBL2, CDK2, POLR2K, ORC4, AP2A1, EMD, MCM4, PAX5, GRB2, MAS1, DAG1, MPEG1, CHIC2, POLR2E, RAN, EGF, MAPK1, TCF12, NUDT4, JUNB, SMARCB1, STAT5A, CCND2, MOS, PMS2, CDC6, PAK1, PLCB1, STAT1, PIK3R1, NRAS, GCH1, CCNA1, CRKL, MAPK3, HRAS, ID4, BLNK, INHA, EGFR, DDIT3, PPP3CB, HDAC4, CCNB1, PPP3CA, MAP2K4, RPS6KB1, CDK11B, RAF1, AKT1, SAG, SMC1A, TTK, SYK, UPB1, NFKB1, VAV2, IL10, F2R, IGF2, GADD45A, DNMT1, CD22, SOS1, BRCA1, BAX, CDK6, MYF6, JUN, CDK4, AMPH, NFYC, ATF5, PRKCA, TFDP1, DHODH, CDC20, PIK3CA

Column: pone.0006274.s026.xls-Sheet1-Unnamed_2
Caption: enriched prognostic gene sets shared in at least two data cohorts with concordant expression (**Table S20**)  Prognostic gene sets(0.04 MB XLS)  Click here for additional data file
Genes (188): TNFSF14, TP53BP2, CANT1, NFATC1, DDX11, MYOD1, TP53, PPM1D, BIN1, TNF, CDC25A, BCL2, NFKB2, CCL5, DPYD, CDKN2D, POLD1, HDAC2, ITGB1, EPHB2, NME1, CDC7, TRADD, BUB1, MAD2L2, POLR2D, IL1A, ALPP, UBE2C, IFNG, PPP3CB, CRADD, ITPR2, PRKCB, CCND3, CDKN1A, TYK2, MAP2K4, BCAR3, PREX1, MSH2, PIK3R1, NFKBIA, PCNA, SYK, CDK13, PIN1, MYC, ELK1, WT1, NFKBIL1, ESR1, PRKCA, CBS, CDC20, TEC, FOS, CDC14B, ARF6, RAD21, MUSK, SKP2, RAP1A, SPHK1, PLCG1, TK2, ESPL1, DAPP1, CSK, NFATC3, POLA1, MAP2K2, E2F4, CDA, PPP1R13B, SHC1, CDK4, CR2, GNAS, PXN, PTPRU, MAT1A, HUS1, POLR2L, MATK, POLRMT, FANCG, POLR2A, RAB3A, RASA1, MAP3K8, ORC6, DNAH9, TNFAIP2, LMNB1, PAX8, STX18, IFI16, ORC2, ATF3, PIK3CA, FHIT, SMAD4, EPS15, CDK3, CCNG2, MAFG, TERF1, FCGR1A, BAG4, PTTG2, RRAS, KLK10, GSK3A, NUDT2, ID1, ACP3, PIK3CD, NFKBIB, PIK3C2G, GADD45A, TUBG1, ITPR3, ALPG, BTG3, FLOT2, MAP2K1, LRP2, ABL1, THRA, RAF1, POLE, GNAI1, NR0B2, VEGFB, MAPK3, SYT1, CD79A, CCT2, SOS1, NFKBIE, CDK7, CCNE2, PRKG2, GAS7, RPS6KA3, PPP3CC, MCM2, FRK, PTMS, MXI1, MAP3K7, POLR2B, IRF1, LYN, TUBA4A, PLCB1, UMPS, STAT1, STAT5A, MAPK1, GNGT1, TCF3, NT5E, PLCG2, CDKN1B, ATM, TAF1, ORC3, MTR, NFATC2, RELA, CDAN1, PAK2, FOXN3, CCNB1, CDC45, GGH, AMPH, PPP3CA, RB1, AKT2, IRF9, RPS6KA2, CPNE1, FCER1G, CCNE1, JAK1

Column: pone.0006274.s026.xls-Sheet1-Unnamed_3
Caption: enriched prognostic gene sets shared in at least two data cohorts with concordant expression (**Table S20**)  Prognostic gene sets(0.04 MB XLS)  Click here for additional data file
Genes (180): IFNAR2, HERC1, CD79B, CDK8, IFITM1, MAD2L1, CCNE1, WEE1, BRCA1, POLL, F2RL3, VAV1, CCNA2, RPS6KA1, FCER1A, PTPRC, BIN1, RELA, CDC37, BLNK, NME1, DNMT3A, MAPK12, RRM1, TP73, HDAC6, MACF1, SYK, ANAPC2, NFAT5, IFNA1, VEGFC, FOLR1, MCM7, PDGFRA, FOS, FLOT1, PLCG2, ATR, NFATC4, S100A6, CCNB2, MYB, PIK3CA, SRC, CCND1, AP1S2, TNFSF15, NFKBIA, POLR1B, PRKCA, CDC14C, PSMD8, DNM1, MYC, LYN, SOS1, E2F6, CDK17, POLQ, HDAC7, PRKCB, SHC1, MCC, ALPG, PFDN4, CDKN1A, RAF1, LRP3, SYT1, NBL1, TGFA, AKT2, RB1, STX6, NT5C, PPP3CA, CTCF, ELK3, PDK1, ALPP, BCCIP, FOXO3, MADD, CDK4, MYOG, UNG, CD14, NFKB1, CDC25B, PLCG1, MAP2K1, NFATC2, TYMS, GNGT1, FYN, PDGFA, GNB1, MCM6, MAPK1, PRKDC, CDC16, DCK, CDKN3, TYK2, STAT3, CDC25C, RIPK1, YES1, FGF1, ETS1, PINX1, GSK3B, UPP1, ESPL1, CDK2, PITX2, CASP3, CALM2, BUB1B, ORC1, TGFB1, MCM5, SMAD3, PTPRA, NME2, DTYMK, AKT3, PIK3CD, IL1B, TBXAS1, TK1, MCM4, PPP1R15A, E2F1, CXCL12, ID2, CALM3, ALPL, AKT1, CALM1, PIK3R1, HDAC3, CDC45, GAB1, GRB2, MAFK, NFATC1, JAK2, DUT, CPNE3, CTH, MAP3K1, HRAS, AIF1, DLG5, ITPR1, ITPR3, BCAR1, MAPK3, PLCB1, MAPK8, TUBG2, STAT2, RAB3D, UBE2V2, ITPKB, PTN, TNFRSF1A, MCM2, CASP2, PPP3CC, CDC14B, PSMD4, PTK2, CKS1B, CDKN2A, RASA1, CCNH, KNTC1

Column: pone.0006274.s026.xls-Sheet1-Unnamed_4
Caption: enriched prognostic gene sets shared in at least two data cohorts with concordant expression (**Table S20**)  Prognostic gene sets(0.04 MB XLS)  Click here for additional data file
Genes (183): BCR, APAF1, PAX2, PPP3CB, STAT1, CSK, CDC25C, REG1A, POLB, MCM3, DTX4, RAN, ITPKA, BAD, MAP4K1, MYBL1, STAT3, BUB3, MLH1, NR2F1, SYK, POLR2C, MAT2B, DCTD, NF1, NFATC3, VAV1, MAP2K4, GDI2, POLR2H, INPP5D, CHGB, PRKCB, SYNJ1, ARF3, CCND1, PLCB1, F2R, ELK4, BHMT, BCL10, CCNF, DPYS, CD81, F2, POLR2J, PTK2B, E2F5, IGF1R, EPN1, MPL, AHCY, FOSB, SRC, PLCG1, DUSP4, ALPI, PDK1, CASP8, BAX, PTK2, MAP3K20, SHC1, MAD1L1, MYF5, PAK2, NR0B2, ITPR1, PMS1, ITSN2, PRKDC, POLD2, GSK3B, SKP2, SYT1, AKT3, CDK5R1, AK4, HIC1, PPP3CC, HDAC5, NUDT3, CUL4A, NME2, RELA, ETS2, IFNAR1, CCNH, CDK9, CUZD1, RB1, WTAP, PLA2G4A, MAP2K7, APC, MDM2, MAP2K6, MAP3K1, PIK3R5, PCNA, TP63, AK1, PDGFB, AP2M1, CDK2, CCNI, DHFR, PARP1, KPNA2, POLR2F, CDH1, MAPK1, FGF7, GNAQ, FLOT1, JUN, VHL, CSNK2A1, RAD17, HRAS, CDC25B, CAV1, TOB2, GRB2, STAT2, CPNE6, ELK3, RBL2, RAF1, CAD, CHEK1, LATS1, PSEN2, ID3, FOS, PTEN, MSR1, CRK, PIK3R1, MAPK14, PLK1, AXL, MAP2K1, PHF11, BRCA2, CDC45, TUBA1C, ELK1, NT5M, CDC14A, CCNA1, BTK, DFFA, ARHGDIB, CCNE1, CMPK1, STX7, PPP2R1B, AK3, AKT1, NFKBIA, E2F3, TGFB1, GADD45A, UCK2, RAB9A, CXCR4, DAG1, E2F1, CDKN2B, CCND3, MAPK3, SERPINA4, SRF, TBC1D8, CXCL8, ESPL1, FLOT2, DFFB, HDAC1, SPTAN1, POLR2G, IFNGR2

Column: pone.0006274.s028.xls-Sheet1-Unnamed_2
Caption: understand biological functions of the 23 prognostic genes, we performed gene ontology analysis [25] (**Table S22**)  Biological functions of 23 prognostic genes.(0.02 MB XLS)  Click here for additional data file
Genes (12): CDC45, RPA2, RPA3, DNMT1, CDC6, PCNA, MCM6, GGH, TYMS, RRM1, IFNGR1, CCNA2

Column: pone.0006274.s028.xls-Sheet1-Unnamed_3
Genes (11): RPA3, PCNA, UNG, CCNB1, MCM6, CDC6, PTTG1, RRM1, CDC7, CDK2, RRM2

Column: pone.0006274.s028.xls-Sheet1-Unnamed_4
Genes (10): RRM2, CDC7, RPA3, RPA2, RRM1, CCNB2, CKS1B, PTTG1, CDK2, PCNA

Column: pone.0006274.s028.xls-Sheet1-Unnamed_5
Genes (10): RPA3, PTTG1, UNG, CDC45, WEE1, CDK2, CKS1B, RAC2, RPA2, RRM2
